Paper: PMC10617732
Source: Rummagene, which extracts columns of genes from supplementary tables. Genes are given as human symbols even where the study used another organism, and not in the table's order.

Column: pgen.1010988.s016.xlsx-circRNA_all3_CISBP-Protein
Caption: 3825 were then quantified in all samples by means of the DCC platform [43] (**S4 Table**)  Related to Fig 4.The spreadsheets (n = 12) report 1. the circRNA and 2. Linear RNAs count in mouse neuronal progenitors (NPC) and 3. 4. embryonic stem cells (ESC) from the in vitro Htt CAG expanded alleles. Data are presented for all genotypes (Q20, Q50, Q92, Q111) for biological duplicate experiments. 5. Total list of dysregulated circRNAs in ESC and NPC. The comparison between the two most extreme Htt CAG expanded alleles (Q20 versus Q111) is reported. The list of 6. GO terms and 7. pathways associated to the genes originating differentially expressed circRNAs from the NPC Q20 versus Q111 comparison reported in Fig 4A is presented. 8. List of the 12 circRNAs satisfying the 3 stringent criteria of decreasing expression and negative correlation with Htt CAG, significantly different expression by circTest (see Methods for further details) is presented. CircRNA identification (ID), Chromosomal location (Chr), genomic coordinates, strand, overall circularization region and circRATIO [ratio circRNA / (circRNA+linear)] is reported for each molecule. 9. CISBP and 10. POSTAR motif analysis (see methods) of the sequences adjacent (100bp +/-) to circularizing points for the 12 stringently defined circRNAs (Fig 4D). 11. Mbnl1 CLIP biding sites on the 12 stringently defined circRNAs (Fig 4D). 12. The total list of transcriptionally dysregulated (DE) small RNA is presented for the ESC and NPC comparisons for the Q20 versus Q111.(XLSX)  Click here for additional data file
Genes (131): A1CF ACO1 ANKHD1 ANKRD17 CELF3 CELF4 CELF5 CELF6 CNOT4 CPEB2 CPEB3 CPEB4 DAZAP1 EIF2S1 EIF4B ELAVL1 ELAVL2 ELAVL3 ENOX1 ENOX2 ESRP1 ESRP2 FMR1 FUS FXR1 FXR2 G3BP2 HNRNPA1 HNRNPA1L2 HNRNPA2B1 HNRNPA3 HNRNPC HNRNPCL1 HNRNPDL HNRNPF HNRNPH1 HNRNPH2 HNRNPL HNRNPR IGF2BP2 IGF2BP3 KHDRBS1 KHDRBS2 KHDRBS3 LIN28A LIN28B MATR3 MBNL1 MBNL2 MBNL3 MEX3B MEX3C MEX3D MSI1 MSI2 NONO PABPC1 PABPC1L PABPC3 PABPC4 PABPC5 PABPN1 PABPN1L PCBP1 PCBP2 PCBP3 PCBP4 PPRC1 PSPC1 PTBP1 PTBP2 PTBP3 QKI RALY RBFOX1 RBFOX2 RBFOX3 RBM24 RBM28 RBM38 RBM41 RBM42 RBM46 RBM47 RBM5 RBM6 RBM8A RBMS1 RBMS2 RBMS3 RBMX RBMXL1 RBMXL2 RBMXL3 RBMY1A1 RBMY1B RBMY1D RBMY1E RBMY1F RBMY1J SAMD4A SAMD4B SART3 SF3B4 SFPQ SNRNP70 SNRPA SNRPB2 SRSF1 SRSF12 SRSF2 SRSF3 SRSF4 SRSF6 SRSF7 SRSF9 SYNCRIP TAF15 TARDBP TIA1 U2AF2 YBX1 YBX2 YBX3 YTHDC1 ZC3H10 ZCRB1 ZFP36 ZFP36L1 ZFP36L2 ZNF638

Column: pgen.1010988.s017.xlsx-Enrichments_Fig_5_S11_A-ATF2
Caption: implicated in NMD and Mettl3/Ythdf2 reader and writer of m6A modification (Fig 5 and **S5 Table**)  Related to Fig 5.The spreadsheets (n = 12) report the list of post-transcriptional regulators as 1. RNA binding proteins (RBPs), 2. Splicing factors, 3. Factors implicated in non-sense mediated decay (NMD) and 4. Players of the N6-methyladenosine methylation pathway (m6A). The inventory of the post-transcriptional regulators significantly altered in the various in vitro Htt CAG expanded neuronal progenitors (NPC) is presented for 5. Q20 versus Q111, 6. Q20 versus Q92 and 7. Q20 versus Q50 comparisons. 8. The list of mutant huntingtin interactors from the study by Podvin et al., 2022 [47] is reported. 9. Total catalogue of miRNAs (n = 9) transcriptionally altered by the expression of mutant huntingtin in the comparison between Q20 versus Q111 NPC. 10. Record of the predicted targets of the miRNAs dysregulated in NPC Q20 versus Q111 comparison. 11. List of dysregulated miRNAs targets genes also transcriptionally altered in NPC Q20 versus Q111 comparison. In orange the selection of transcripts annotated as RBPs, Splicing, NMDs and M6A regulators, also previously reported as mutant huntingtin interactors [47]. 12. The list of GO terms and pathways associated to the genes belonging to the intersection of S11A Fig is presented.(XLSX)  Click here for additional data file
Genes (353): ABI1 ADAMTS12 AFDN AFF4 AGFG1 AGFG2 AGTPBP1 AKAP12 ANK2 ANK3 ANKS1B AP3D1 APC APLP2 ARFIP1 ARHGAP12 ARHGAP23 ARHGEF11 ARHGEF7 ARID4B ASAP1 ASPH ASXL2 ATG3 ATL2 ATP13A3 ATP2B1 B3GALNT2 B3GNT5 BAIAP2 BAZ1B BAZ2B BBX BCAS3 BRAF BRD8 BRWD3 CALU CAPRIN1 CAPS2 CASK CAST CBFB CBS CCNC CCNL2 CDADC1 CDH8 CDK12 CDK2 CELF1 CENPA CHMP3 CIPC CLSTN1 CNBP CNOT2 CPEB2 CPSF6 CREB1 CREBRF CSDE1 CSGALNACT1 CTNNA2 CTNND1 CYLD DCAF6 DDR1 DGKI DIXDC1 DLG1 DMD DNAJC24 DOCK3 E2F6 EBF3 ECT2 EHMT1 EIF4A2 EIF4ENIF1 EIF4G2 ELF1 ELF2 ERBIN EXTL3 FANCC FANCM FBXL5 FBXW11 FER FNIP2 FOXN2 FRMPD3 FRS2 FUBP1 FYTTD1 GAB1 GAS2 GBP3 GFM2 GNAS GON4L GOPC GORASP2 GPHN GPM6B GRB10 GRID1 GTF2H1 GTF3C4 GXYLT1 HECTD2 HERC6 HMBOX1 HMBS HNRNPLL HOMER1 HP1BP3 INIP IPO11 IPO9 IQSEC2 JMJD1C KALRN KCND3 KDM3B KDM4C KIF1B KIF23 KMT2C KRAS KRIT1 KTN1 LACTB2 LIN7A LRCH3 LRRC7 LRRFIP1 LSM5 LTA4H LUC7L2 MAP4 MAP4K3 MAP4K4 MARK2 MAST4 MAX MBD1 MBD5 MBNL1 MBNL2 MED12L METTL3 MICAL3 MICALL1 MLLT10 MMS22L MOCS1 MON2 MSH5 MSI2 MSL3 MTF2 MTMR3 MUL1 MYBL1 MYNN MYO5A MYO6 MYO9A NAB2 NAP1L4 NAV3 NBEA NBR1 NCOR1 NFIA NFIB NFIX NFYA NIN NKIRAS1 NME6 NOL4 NRCAM NRDC NRF1 NRXN1 NT5C2 NUDT21 OPA1 OSBPL6 P2RX4 PAN3 PATL1 PATZ1 PCMTD1 PDE4B PDLIM5 PEAK1 PFKP PHF3 PHTF1 PI4KB PIK3C2A PITPNM2 PJA2 PKNOX1 PLAA PLEKHA7 POLK POLQ POU2F1 PPHLN1 PPIP5K1 PPM1E PPP1R9A PRPF39 PRRC2C PSME4 PTBP3 PTPN4 PTPRZ1 PUM1 R3HDM1 R3HDM2 RACGAP1 RAD18 RAD54B RALGPS1 RAPGEF6 RBBP8 RBM25 RBM41 RBM5 RBMS3 RBPJ RC3H2 RCOR3 REV3L RIF1 RIMS2 RNF146 RNF150 RNF170 RNFT2 RP2 RPGR RPS6KA2 RPTOR RTN4 RUNX2 SAR1B SCAMP2 SCAMP5 SCRIB SEC24A SENP5 SERPINH1 SETD3 SF3B1 SFT2D2 SGMS1 SH3D19 SH3PXD2A SIRT2 SLC1A3 SLC4A7 SMAD2 SMAP1 SMARCAD1 SMARCC2 SMARCE1 SMC2 SMC6 SMURF2 SNRK SNX13 SORBS1 SORBS2 SOX6 SPDYA SPTAN1 SRC SREK1 SRGAP2 SRSF2 SRSF3 SRSF4 SS18 STK38 STK39 STRN3 STX16 STXBP4 SUSD6 SYNE1 SYNJ1 SYT1 TARS2 TBL1XR1 TET3 TFB2M TFDP2 THRA TIAL1 TMPO TNIK TNRC6A TOPBP1 TRA2B TRIM37 TRIP12 TRPS1 TRRAP TTC3 TTLL7 UAP1 UBAP1 UBE2E2 UBE2K UNK UPF2 URI1 USP7 VAV2 VDAC2 VPS26A VTI1A WAC WDFY3 WDR4 WDR45 WHRN WNK1 WSB1 YPEL1 YTHDF2 YTHDF3 ZBTB18 ZBTB34 ZC3H14 ZDHHC1 ZDHHC20 ZDHHC3 ZEB1 ZFAND4 ZFC3H1 ZFP37 ZFR ZFX ZMYM4 ZNF106
